Paper: PMC11365972
Source: Rummagene, which extracts columns of genes from supplementary tables. Genes are given as human symbols even where the study used another organism, and not in the table's order.

Column: 41598_2024_Article_71240.nxml-Table_2-Mutated_gene
Genes (9): PRKDC, ERBB3, ATM, BRAF, VHL, BRCA1, FGFR4, CDK12, KRAS

Column: 41598_2024_71240_MOESM1_ESM.xlsx-Sheet_1_-_Supplementary_Table_1-Unnamed_1
Genes (164): ABCG2, MYLIP, BRAF, CDH1, HDAC6, BRCA2, CXCR4, PTEN, STAT4, ERBB2, MAPKAPK2, PDE4DIP, NDUFA9, RB1, NCOA3, PRKDC, NR1I2, FAAH, MAPK8, KIT, PDGFRB, FGFR3, CSF3R, CAMK2A, MTOR, CYP3A7, FEN1, ACY1, HRAS, ERBB3, ATM, CDK6, RELA, CSF1R, ABL1, KDR, CHEK1, BRD4, BLM, IL4, CYP2C8, EPHB4, SMAD4, KCNJ13, ACVR1, MAP2K1, KAT6A, MAP2K2, NR3C1, EIF4E, BIRC3, POLD1, GTSE1, KCNC4, EGFR, MAPT, CYP2B6, VEGFA, MAPK1, MAP2K5, MAP3K1, AKT1, HSPD1, RARA, TSSK1B, C1QA, CILK1, PPM1D, RIOK1, SLC29A1, CAMK1G, BCL2L1, PIK3C2B, MAPKAPK5, ALK, AXL, KDM5C, CASP3, SMARCA4, LCK, FLT3, JAK2, BCR, CBL, MST1R, MET, ATR, FBXW7, PARP1, CCNA2, APC, PIK3CA, PMS2, SMARCB1, POLE, CDK12, CUX1, NTRK1, CHEK2, CDK2, HMGCR, CDKL1, PARP2, CDKN1A, MAP3K4, IL2RG, GLI1, TYK2, CYP2C9, HDAC1, CAMK1D, CHRNB4, AURKA, IGF1R, BTK, RNF213, LTK, CDKN2A, MBD4, PI3, DDR1, POLA1, PLA2G2A, EGF, RPS6KB1, CD22, HDAC2, CDK4, DDR2, NDUFB1, ALB, MCL1, CYP19A1, MAPK3, CYP1A2, AKT2, NRAS, BRD2, FGFR4, PLK1, CYP3A5, KRAS, PDGFRA, KCNA10, NEK1, GATA2, MYC, CAMK2B, BCL2, DNMT1, ARID1A, CD80, AHCY, CDKN1B, MAP4K1, KMT2A, PBRM1, TAOK1, CLTC, CASP8, EIF2AK2, BRCA1, CDK9, INSRR

Column: 41598_2024_71240_MOESM1_ESM.xlsx-Sheet_1_-_Supplementary_Table_1-Unnamed_3
Genes (194): RPS6KA4, PMS2, KDR, HSPA5, APOBEC3B, MAP2K1, CAMK2B, KRAS, CYP3A7, SLC29A1, IL4, CYP2C9, RPS19, SMO, ARHGEF12, SMARCA1, NDUFA13, SMAD4, TYMS, TSC1, MTOR, BRCA2, MAP3K10, LMNA, MAP3K20, PARP1, PTCH1, POLA1, TLK2, RAD21, PTPRD, NDUFB7, IL4R, BIRC3, IGF1R, ELK4, HOXA3, PBRM1, NPPC, ITGB3, AXL, CILK1, POLE, TLE1, CYP19A1, XIAP, NTRK1, PTGER1, PTK2, GTSE1, CUX1, VEGFA, CIC, AURKA, DNAJB1, PHKG2, NTRK2, RASGEF1A, HM13, JAK3, STAG1, ERBB2, PDGFRA, GATA2, CHEK1, ETV1, CDK2, EGFR, NOTCH1, RPS6KB1, SESN2, SMC3, MAPKAPK2, KCNJ13, FEN1, STAT4, TYRO3, GSK3A, NR1I2, PAK5, CDK5, CDH1, PDE4DIP, CSF1R, CHRM1, HDAC9, CYP2B6, NCOA3, MYD88, ERBB3, PKMYT1, MAPT, CXCR4, HDAC1, PLK1, MYC, PIK3CG, BCL2, KDM5C, BRD2, AKT2, HDAC5, NCOR2, SOCS1, PRKDC, KCNQ1, FLT3, RAD51B, MBD4, TAP2, CDK6, NRAS, KIT, ERBB4, MAPK3, KDM6A, TYK2, CDKN1A, SRC, RARA, STK3, POLD1, CDK17, PIK3C2B, RB1, CDK4, CDK9, PIK3C3, PTEN, PTK6, LCK, LTK, MSH2, TACSTD2, MST1R, EIF4A2, KAT6A, MCL1, GNAQ, HDAC6, CD22, PIK3CB, PXN, TAOK1, BCL2L1, CLK2, FGFR3, JAK2, RNF213, SMARCA4, NEK1, CSF3R, RET, BAZ2B, ATM, KMT2A, KMT2D, CDK12, PPM1D, MAP3K4, BRD4, TRIP11, STAT5B, PIK3CD, PIM1, MYH9, AKT1, NDUFS7, HDAC2, VHL, STK33, CYP2C8, CHRM4, AURKB, DDR1, TP53, AKT3, PDGFRB, RUNX1, MAP2K5, CYP1A2, PARP2, CYP3A5, SMARCB1, MAPK8, HMGCR, MAPK1, RELA, PRKAB1, GOPC, MYLIP, PIK3CA, PRKCA, CLTC

Column: 41598_2024_71240_MOESM1_ESM.xlsx-Sheet_1_-_Supplementary_Table_1-Unnamed_9
Genes (145): BCL2, BAZ2B, AHCY, NPPC, STK3, RIOK1, PIK3CG, MYD88, ABCG2, TYMS, MAP3K10, CDK2, TLK2, CHRNB4, CHRM4, ERBB4, GATA2, INSRR, EIF4E, BRD4, MAPKAPK2, CHRM1, MAP3K20, PTGER1, RARA, NTRK2, RELA, PLA2G2A, CHEK1, AKT2, CILK1, LTK, IL4R, VEGFA, HDAC5, CBL, IL4, MAP2K2, PIM1, MAPT, TAOK1, POLD1, HSPD1, NDUFA9, PRKAB1, IGF1R, KCNQ1, CYP2B6, CAMK1G, CCNA2, GSK3A, HM13, CDK5, C1QA, CDK9, MTOR, KCNA10, NDUFA13, MAPK8, KCNC4, GNAQ, EGF, CYP1A2, NDUFB7, PHKG2, KMT2A, RAD51B, TACSTD2, CAMK1D, CDK4, TSSK1B, PIK3CD, MYLIP, MAP4K1, PLK1, PI3, SLC29A1, PTK2, CSF1R, BLM, CDK6, BTK, PIK3CB, AURKB, ACY1, HDAC6, HDAC9, KCNJ13, MAP3K4, CD22, CLK2, KDR, FEN1, NEK1, CYP3A7, MET, SRC, CDKN1A, PARP2, CYP2C9, PXN, HDAC2, POLA1, NDUFB1, LCK, SMARCB1, TYK2, MAP2K5, RPS6KB1, CDKL1, BCL2L1, EIF2AK2, CAMK2B, MAP2K1, CDK17, HSPA5, PAK5, IL2RG, ITGB3, CYP19A1, CYP2C8, PRKCA, ACVR1, RPS19, STK33, CHEK2, PKMYT1, CAMK2A, CYP3A5, AKT3, PDGFRA, CSF3R, NDUFS7, CASP3, MAPKAPK5, NR3C1, BRD2, HMGCR, MAPK3, CD80, CXCR4, FAAH, FLT3, STAT5B, NR1I2

Column: 41598_2024_71240_MOESM2_ESM.xlsx-Sheet_1_-_Supplementary_Table_2-Unnamed_1
Genes (226): POLA1, RIOK1, CAMK2B, FCGR1A, KCNJ3, MAP3K1, ABCC2, KDM5C, MAPK3, IL2RG, FEN1, DNTT, CDK9, CAMK2A, HOMER1, MAPK12, EIF4E, HMGCR, HRAS, CLTC, FNTA, IL4, POLE, CDK4, PTK6, CUX1, ATR, DCLK2, ADRB2, MBD4, CYP27B1, MAPK8, HDAC2, BRD4, CHRNB4, AKT1, NTRK1, HSPD1, FLT3, IL7, AHCY, MAFK, MAP4K1, ICMT, CD22, CDH1, DDR1, MAP2K5, CYP2C9, FGFR3, MCL1, PPM1D, NCOA3, ARID1A, LTC4S, APEX1, TTLL3, GAPDH, C1QA, AKR7A2, CBR3, GLI1, BRD2, HDAC6, SCN8A, GC, HCK, CHEK1, GPI, MYC, CD14, CDK6, DDR2, LCK, AURKA, ALKBH3, DRD2, CPNE1, SESN2, IGF1R, PDE4DIP, BCR, DIABLO, VEGFA, TSSK1B, ALB, ACE2, DNMT1, E2F1, RELA, RRM2, TYK2, ATM, RARA, CAMK1D, PI3, FGFR4, CSF3R, CSF1R, CILK1, CYP3A7, NEK1, NRAS, NDUFA9, NR1I2, MET, EGFR, RPS6KB1, CBL, PIK3CA, NDUFB1, PRKDC, SRD5A3, GATA2, FAAH, S1PR5, PTEN, ERCC1, PLAUR, MAP3K4, INSRR, IFNG, JAK2, TAP2, CASP3, ACVR1, EIF2AK2, MST1R, KDM6A, KEAP1, MAP2K1, KCNJ6, MYLIP, KCNA10, DHFR, SMAD4, CDK2, HNRNPH3, SLC22A1, PIK3C2B, MAPKAPK5, TAOK1, ARID2, POLD1, SLC28A1, CHEK2, APC, MAPKAPK2, LTK, ERBB2, AXL, CYP2B6, KRAS, EFL1, BRCA2, PMS2, PDGFRA, CDK12, BIRC3, ADORA2A, MAPT, SRD5A1, BRCA1, ACY1, SLC22A2, POMC, SLC29A1, CAMK1G, PARP1, SMO, PBRM1, CDK8, ABCG2, HDAC1, GTSE1, MAPK1, POLK, CDKL1, BIRC5, RNF213, POLB, CYP19A1, IL1RN, RRM1, PTPRD, EPHB4, ABL1, RET, PIK3R1, CDKN1A, PLK1, KIT, CDKN2A, KDR, CYP2C8, CYP1A2, SEC14L3, CYP3A5, GPD1, BCL2, PTGS1, NR3C1, TP53, ABCC10, BLM, ITGB7, CDKN1B, ALK, PDGFRB, CDA, KAT6A, FBXW7, MAP2K2, AKR1D1, BTK, MTOR, RB1, PLA2G2A, CASP8, STAT4, ORM1, HSP90AA1, KDM5D, BRAF, ERBB3, HTR5A

Column: 41598_2024_71240_MOESM2_ESM.xlsx-Sheet_1_-_Supplementary_Table_2-Unnamed_3
Genes (250): TK1, PARP1, LCK, PTGER1, SOCS1, KDR, VEGFA, ITGB7, TDP1, STAT4, BIRC5, PRKDC, TYRO3, HRAS, NCOR2, AKT1, TLK2, BCR, CAMK2B, TAP2, AURKB, C1QBP, EIF6, KMT2D, IL11, ETV1, GTSE1, MAP3K4, PRKAB1, MTOR, PDGFRA, IL4, PTPRD, CDK4, SMO, LTC4S, SLC12A2, TRIP11, BRCA2, PGAM1, PRPF31, HTR6, TYK2, ALOX15B, NDUFA13, TUBA1A, RASGEF1A, RUNX1, MAPK8, SSTR4, OGFOD1, BRD4, SMARCA4, ORM1, MYC, MBD4, GSK3A, CDK6, ATP1A3, MAP2K5, CDK2, MAPK1, SMARCA1, TUBB1, DTYMK, HDAC5, SRI, ATR, TXNRD1, FNTB, DNAJB1, MYH9, CYP2B6, KRAS, ERCC1, CD22, CLTC, STK3, FGFR3, CLK2, PIK3C3, MYO9B, BIRC3, NDUFB7, PKMYT1, MAPT, SF3A2, ATM, BAZ2B, CDK5, RARA, CDA, FEN1, IGF1R, RET, PTEN, S1PR2, ORM2, SLC22A1, XIAP, AK2, POLD1, BCL2, OXTR, NOTCH1, NPPC, RELA, PTGIR, CYB5R3, PDE9A, CDK17, CYP2C8, TP53, MAPKAPK2, TOLLIP, CIC, MAPK12, RPS6KB1, KCNQ1, NTRK1, CYP1A2, GNAQ, CYP19A1, TSPO, RCE1, ELK4, NCOA3, CDK9, PPM1D, CUX1, PRKCA, PXN, ALB, WEE1, HOXA3, MYLIP, MAP2K1, CYP3A7, PMS2, STAT5B, UGT1A7, KDM5C, RNF213, GOPC, IL4R, BGLAP, CHRM1, PIK3C2B, DDR1, RRM2, VHL, PIM1, PIK3CD, ITGB3, HTR1B, MSH6, HMGCR, STK33, MCL1, DNTT, H1-4, PTCH1, NDUFS7, PTK6, POLA1, SLC22A2, HM13, SESN2, HDAC2, GFER, HCK, LTA4H, CYP2C9, PTK2, KIT, ARHGEF12, PIK3CB, TUBB6, RB1, LMNA, EIF4A2, AKR7A2, TAOK1, PBRM1, CFLAR, MAP3K10, PTGS1, SLC28A1, CHRM4, AURKA, ERBB3, SRC, PDE4DIP, ERBB4, GPER1, CDKN1A, AXL, CSF3R, HDAC1, RPS6KA4, CILK1, JAK3, PDXK, FNTA, PIK3CA, HDAC9, PIK3CG, POLE, HSPA5, RRM1, KDM6A, KAT6A, CSF1R, NTRK2, GAPDH, LTK, HDAC6, TLE1, POMC, OR52J3, NRAS, SLC29A1, FLT3, NEK1, TYMS, MSH2, CYP3A5, CDH1, USP1, ABAT, PAK5, GATA2, NR1I2, TSC1, APOBEC3B, MAPK3, SMAD4, JAK2, PLK1, HRH1, EGFR, BRD2, ERBB2, MAP3K20, DNMT1, MST1R, PDGFRB, MAP3K1, CD83, CHEK1

Column: 41598_2024_71240_MOESM2_ESM.xlsx-Sheet_1_-_Supplementary_Table_2-Unnamed_9
Genes (236): PIK3CB, STK3, PTGER1, RCE1, CAMK1G, CAMK2B, HTR6, ALOX15B, MAP2K5, RPS6KB1, FNTB, LCK, ALKBH3, TSSK1B, CYP2B6, WEE1, CILK1, NDUFA9, ADORA2A, LTC4S, DNTT, MYLIP, PDGFRA, IL1RN, TTLL3, CYP2C8, CDK6, PLAUR, SLC12A2, LTK, INSRR, ACE2, GPI, SRD5A3, SEC14L3, CDK5, TAOK1, RELA, PDE9A, TYMS, ABAT, BTK, C1QBP, PRPF31, BIRC5, PTGS1, IL4R, FAAH, CBL, KCNA10, EIF6, CDK17, RRM2, CHRM4, IL4, USP1, ADRB2, SSTR4, FLT3, PKMYT1, HRH1, AKR1D1, C1QA, NR3C1, OR52J3, TUBB1, EIF4E, PIM1, TK1, CYP3A7, BRD2, GFER, HMGCR, CAMK1D, TUBB6, CBR3, PRKCA, KCNJ6, SRD5A1, PDXK, HTR1B, MAP3K20, CYP3A5, CDK2, AKR7A2, VEGFA, FEN1, AHCY, MAPK8, PTK2, ICMT, H1-4, CPNE1, TSPO, MAP4K1, BGLAP, KDR, HDAC6, CYP19A1, PTGIR, NDUFB7, AK2, ACY1, MET, MAPT, NR1I2, MAPKAPK2, MAP2K2, CAMK2A, MTOR, GC, NDUFS7, HSPD1, TUBA1A, CD14, NDUFA13, DHFR, CHRNB4, SRI, PGAM1, ERBB4, DIABLO, KDM5D, TLK2, LTA4H, ORM2, GAPDH, HM13, AURKB, EIF2AK2, IL2RG, DRD2, HDAC9, BRD4, ABCC10, SLC29A1, MAP3K4, CD83, PRKAB1, SLC28A1, IGF1R, S1PR5, PXN, CSF3R, MYO9B, TXNRD1, CFLAR, RRM1, ITGB3, ABCC2, GSK3A, BCL2, STK33, HCK, CLK2, MAPK3, CHEK2, NDUFB1, POLD1, CSF1R, OXTR, CDK9, IFNG, ERCC1, ITGB7, PLA2G2A, SCN8A, OGFOD1, S1PR2, IL7, SF3A2, CASP3, ATP1A3, MAFK, APEX1, STAT5B, KCNQ1, POLA1, HTR5A, CYB5R3, FNTA, SLC22A2, POLK, EFL1, ACVR1, SLC22A1, PIK3CD, PLK1, CHRM1, CDA, UGT1A7, ORM1, POMC, GATA2, DCLK2, GPER1, RARA, TDP1, NPPC, ABCG2, IL11, NTRK2, E2F1, PIK3CG, CHEK1, FCGR1A, TYK2, KCNJ3, PAK5, DTYMK, HNRNPH3, CDKN1A, CDK4, NEK1, MAPK12, GNAQ, TOLLIP, POLB, BLM, MAPKAPK5, HDAC5, CD22, HSPA5, CYP2C9, HOMER1, MAP3K10, BAZ2B, GPD1, SRC, HDAC2, MAP2K1, CYP27B1, CDKL1, RIOK1, PI3, CYP1A2
